Paper: PMC7507291
Source: Rummagene, which extracts columns of genes from supplementary tables. Genes are given as human symbols even where the study used another organism, and not in the table's order.

Column: 12864_2020_7059_MOESM4_ESM.xlsx-DIOPT-Human_Symbol
Caption: intersection of our two datasets using DIOPT [25]. This resulted in a list of 87**4**  Additional file 4: Analysis of human homologs of SWI/SNF-regulated genes. Included in this file are: 1- Results of DIOPT analysis for all genes in the intersection between swsn-1(os22ts) and swsn-9(ok1354) datasets. 2- Disease terms related to alcohol or substance use in the DisGeNET database. 3- Human homologs with gene disease associations (GDA) for alcohol/substance use terms on DisGeNET. 4- Citations on PubMed linking the human homologs to alcohol, alcohol-related diseases/diagnoses, and epigenetics. 5- Genes for which there are PubMed citations for alcohol phenotypes and epigenetics. 6- Top 20 genes from the PubMed analysis mapped back to C. elegans genes. 7- PubMed citations for the top 20 genes; limit of 20 citations returned
Genes (1196): AANAT, ABCB1, ABCB10, ABCB11, ABCB4, ABCB5, ABCB8, ABCB9, ACHE, ACOT8, ACOT9, ACOX1, ACOX2, ACP2, ACP3, ACP4, ACP6, ACP7, ACSL1, ACSL5, ACSL6, ACTA2, ACTB, ACTBL2, ACTC1, ACTL6A, ACTL6B, ACTR3, ACTR3B, ACTR3C, ADAM11, ADAM12, ADAM15, ADAM18, ADAM19, ADAM2, ADAM20, ADAM21, ADAM22, ADAM23, ADAM28, ADAM29, ADAM30, ADAM32, ADAM33, ADAM7, ADAM8, ADAM9, ADAMDEC1, AGL, AGO1, AGO2, AGO3, AGO4, AGPS, AKIRIN1, AKIRIN2, AMBP, ANAPC5, ANGPT1, ANGPT4, ANGPTL1, ANGPTL2, ANGPTL4, ANTXR2, AOX1, APBA1, APBA2, APBA3, APLP1, APLP2, APOB, APP, AQP11, AQP12A, AQP12B, ARHGAP11A, ARHGAP11B, ARHGAP12, ARHGAP15, ARHGAP27, ARHGAP9, ARSB, ARSI, ARSJ, ASGR1, ASGR2, ASIC1, ASIC2, ASIC3, ASIC4, ASIC5, ASTL, ATP12A, ATP1A1, ATP1A2, ATP1A3, ATP1A4, ATP4A, B3GALNT1, B3GALNT2, B3GALT1, B3GALT2, B3GALT5, B3GNT2, B3GNT3, B3GNT4, B3GNT5, B3GNT6, B3GNT7, B3GNT8, B3GNT9, BAIAP3, BAZ1A, BAZ1B, BCHE, BCL11A, BCL11B, BGN, BMP1, BMPER, BORA, BPHL, BUB3, CAB39, CAB39L, CALCR, CALCRL, CAMTA1, CAMTA2, CCBE1, CCDC27, CCT4, CD180, CD302, CDC42, CDC42BPA, CDC42BPB, CDC42BPG, CDC45, CDCP2, CDHR4, CDO1, CDT1, CEPT1, CES1, CES2, CES3, CES4A, CES5A, CHI3L1, CHI3L2, CHIA, CHIT1, CHN1, CHN2, CHODL, CHPT1, CHRM2, CIT, CKAP5, CKLF, CLC, CLDN8, CLEC12A, CLEC12B, CLEC17A, CLEC18A, CLEC19A, CLEC1A, CLEC1B, CLEC2L, CLEC3A, CLEC3B, CLEC4F, CLEC4M, CLEC5A, CLEC7A, CLEC9A, CLNS1A, CMTM1, CMTM2, CMTM3, CMTM4, CMTM5, CMTM6, CMTM7, CMTM8, CNN1, CNN2, CNN3, CNOT9, CNTNAP1, CNTNAP2, CNTNAP3, CNTNAP3B, CNTNAP4, CNTNAP5, COCH, COL12A1, COL14A1, COL15A1, COL17A1, COL18A1, COL28A1, COPB1, CPNE5, CPNE8, CPNE9, CPT1A, CPT1B, CPT1C, CPVL, CRABP1, CRABP2, CRACR2A, CREBBP, CRHR2, CRIM1, CRYAA, CRYAB, CT45A1, CT45A10, CT45A2, CT45A3, CT45A6, CT45A7, CT45A8, CT45A9, CTBS, CTSA, CTSC, CTSF, CTSK, CTSL, CTSS, CTSV, CTSW, CTSZ, CUBN, CYGB, CYP19A1, CYP2A13, CYP2A6, CYP2A7, CYP2B6, CYP2C18, CYP2C19, CYP2C8, CYP2C9, CYP2D6, CYP2D7, CYP2E1, CYP2F1, CYP2J2, CYP2R1, CYP2S1, CYP2U1, CYP2W1, CYP3A4, CYP3A43, CYP3A5, CYP3A7-CYP3A51P, CYP4A11, CYP4A22, CYP4B1, CYP4F11, CYP4F12, CYP4F2, CYP4F22, CYP4F3, CYP4F8, CYP4V2, CYP4X1, CYP4Z1, DAAM1, DAAM2, DAGLB, DAO, DBH, DCHS1, DCHS2, DCN, DDO, DHCR24, DHH, DHRS4, DHRS4L2, DIAPH1, DIAPH2, DIAPH3, DIDO1, DKK1, DKK2, DKK3, DKK4, DLK2, DLL1, DLL4, DMPK, DNAH9, DNAJA1, DNAJA2, DNAJA4, DXO, DYNC1H1, DYNC2H1, DYRK2, DYRK3, DYRK4, EBAG9, ECE1, ECEL1, ECHS1, ECT2, EED, EFEMP1, EIF3L, EIF4B, EIF4H, ELOVL3, ELOVL6, EMP2, ENDOU, ENPP4, ENPP5, ENPP6, ENPP7, EP300, EPHX1, EPPIN, EPPIN-WFDC6, EPX, ERCC3, ERH, ESM1, ESR2, EVI5, EVI5L, EYS, FABP1, FABP12, FABP2, FABP3, FABP4, FABP5, FABP6, FABP7, FABP9, FAIM2, FAT1, FAT2, FAT3, FBLN1, FBLN2, FBN1, FBN2, FBN3, FCGBP, FCN1, FCN2, FCN3, FER, FES, FGG, FGL1, FHAD1, FKBP10, FKBP11, FKBP14, FKBP7, FKBP9, FMOD, FOXC1, FOXC2, FOXI1, FOXI2, FOXI3, FOXL1, FOXQ1, FOXS1, FPGT-TNNI3K, FRAS1, FRY, FRYL, FURIN, FUT1, FUT2, FZD1, FZD3, FZD4, FZD6, FZD7, GABRB1, GABRB2, GABRB3, GABRD, GABRP, GABRQ, GABRR3, GALNS, GAPDH, GAPDHS, GBA1, GBA3, GCH1, GFUS, GGACT, GLRA1, GLRA2, GLRA3, GLRB, GNPNAT1, GOLT1A, GOLT1B, GOT1, GOT1L1, GOT2, GPCPD1, GPR50, GPR63, GRINA, GRN, GSTA1, GSTA2, GSTA3, GSTA4, GSTA5, GSTM1, GSTM2, GSTM3, GSTM4, GSTM5, GSTO1, GSTO2, GSTP1, GYG1, GYG2, H2AC1, H2AC11, H2AC12, H2AC13, H2AC14, H2AC15, H2AC16, H2AC17, H2AC19, H2AC20, H2AC21, H2AC25, H2AC4, H2AC6, H2AC7, H2AC8, H2AJ, H2AX, H2BC1, H2BC11, H2BC12, H2BC12L, H2BC13, H2BC14, H2BC15, H2BC17, H2BC18, H2BC21, H2BC26, H2BC3, H2BC5, H2BC9, H2BW1, H2BW2, HAS1, HAS2, HAS3, HBA1, HBA2, HBB, HBD, HBE1, HBG1, HBG2, HBM, HBQ1, HBZ, HCRTR1, HCRTR2, HEXD, HHIP, HLTF, HMBOX1, HNF1A, HNF1B, HNF4A, HNF4G, HNRNPK, HNRNPR, HPGDS, HPSE, HPSE2, HSP90AA1, HSP90AB1, HSP90B1, HSPB1, HSPB2, HSPB3, HSPB6, HSPB8, IDH3B, IDH3G, IGHMBP2, IHH, ING1, ING2, ING3, ING4, ING5, INTS12, INTS6, INTS6L, ISYNA1, ITSN1, ITSN2, KAT5, KAT6A, KAT6B, KAT7, KBTBD13, KCNA1, KCNA10, KCNA2, KCNA3, KCNA4, KCNA5, KCNA6, KCNA7, KCNK1, KCNK10, KCNK16, KCNK17, KCNK18, KCNK2, KCNK5, KCNK6, KCNT1, KCNT2, KCP, KCTD10, KCTD13, KEL, KIF18A, KIF19, KL, KLB, KLHL29, KLRC1, KLRC2, KLRC4-KLRK1, KLRD1, KLRF1, KLRF2, KLRG2, KLRK1, KPNB1, KRT85, KRT86, LASP1, LAYN, LCT, LCTL, LDB3, LDHA, LDHAL6A, LDHAL6B, LDHB, LDHC, LGALS1, LGALS12, LGALS13, LGALS14, LGALS16, LGALS2, LGALS3, LGALS4, LGALS7B, LGALS8, LGALS9, LGALS9B, LGALS9C, LGALSL, LIPA, LIPF, LIPJ, LIPK, LIPM, LIPN, LMNA, LMNB1, LMNB2, LOC102724334, LOC102724652, LOC400499, LOXHD1, LPO, LPXN, LRP10, LRRC59, LSM12, LSM8, LTA4H, LUM, LY75-CD302, MAL, MAL2, MALL, MAN2B1, MAPK7, MARCO, MARVELD1, MATN2, MATN4, MB, MCM2, MCM3, MCM7, MCM8, MCM9, MED15, MEFV, MEGF10, MEGF11, MEGF6, MEP1A, MEP1B, METTL24, MFAP4, MFRP, MFSD8, MIA3, MME, MMEL1, MOCS1, MOV10, MOXD1, MPO, MPPED1, MPPED2, MPV17, MPV17L2, MRC1, MRC2, MRTFA, MRTFB, MUC22, MUC5AC, MUC5B, MUC6, MYOCD, NDP, NEB, NEBL, NEFM, NFATC2IP, NGB, NKTR, NOTCH1, NOTCH2, NOTCH2NLA, NOTCH2NLB, NOTCH2NLC, NOTCH3, NOTCH4, NPDC1, NR1H3, NR1I2, NR1I3, NR6A1, NRP2, NRSN1, NRSN2, NUP133, NWD1, NWD2, NXN, NXNL1, NXNL2, OLR1, OTOG, OTOGL, OTOP1, OTOP2, OTOP3, OVGP1, PABPN1, PABPN1L, PAM, PARG, PCDH15, PCOLCE, PCOLCE2, PCSK1, PCSK2, PCSK4, PCSK5, PCSK6, PCSK7, PDLIM1, PDLIM2, PDLIM3, PDLIM4, PDLIM5, PDLIM7, PDXP, PEAR1, PFN4, PGM3, PGP, PHF10, PHF3, PHLDB1, PHLDB2, PHLDB3, PKMYT1, PLA2R1, PLCB1, PLCB2, PLCB3, PLCB4, PLD3, PLD4, PLD5, PLEKHD1, PLEKHH1, PLEKHH2, PLK1, PLK2, PLK3, PLLP, PLP2, PLSCR1, PLSCR2, PLSCR3, PLSCR4, PLSCR5, PLXNA1, PLXNA2, PLXNA3, PLXNA4, PLXNB1, PLXNB2, PLXNB3, PLXNC1, PLXND1, PMP2, PNP, POLA1, POTEF, POTEI, POTEJ, PPARA, PPARD, PPARG, PPIA, PPIAL4C, PPIAL4F, PPIAL4G, PPIAL4H, PPIB, PPIC, PPID, PPIF, PPIG, PPIH, PPP2R1A, PPP2R1B, PRELP, PRKACA, PRKACB, PRKACG, PRKAG1, PRKAG2, PRKAG3, PRKX, PRSS16, PSCA, PSMC5, PSMD1, PSMD13, PTDSS1, PTDSS2, PTGES3, PTGES3L, PTGS1, PTRHD1, PXDN, PXDNL, PXMP2, PXN, PYROXD2, RAB10, RAB12, RAB13, RAB15, RAB17, RAB20, RAB22A, RAB23, RAB24, RAB28, RAB31, RAB36, RAB40A, RAB40AL, RAB40B, RAB40C, RAB41, RAB44, RAB5A, RAB5B, RAB5C, RAB6A, RAB6B, RAB6C, RAB8A, RAB8B, RABL2A, RABL2B, RAC1, RAC2, RAC3, RAPGEF1, RASEF, RBM15, RBM15B, RBM24, RBM38, RBP1, RBP2, RBP5, RBP7, RBPJ, RBPJL, REG1A, REG1B, REG3A, REG3G, REG4, RGS7BP, RHOA, RHOB, RHOC, RHOD, RHOG, RHOQ, RHOU, RHOV, RNF122, RNF24, RNPS1, RPA1, RPGR, SAGE1, SAT1, SAT2, SATL1, SCARF1, SCARF2, SCG5, SCNN1A, SCNN1B, SCNN1D, SCNN1G, SCPEP1, SEC14L2, SEC14L3, SEC14L4, SEC14L6, SEC61G, SELENOI, SERPINB1, SERPINB10, SERPINB11, SERPINB12, SERPINB13, SERPINB2, SERPINB3, SERPINB4, SERPINB5, SERPINB6, SERPINB7, SERPINB8, SERPINB9, SERPINC1, SERPINE1, SERPINE2, SERPINI1, SERPINI2, SETD1A, SETD1B, SFN, SFRP2, SFTPD, SHH, SLC16A1, SLC16A10, SLC16A11, SLC16A12, SLC16A13, SLC16A14, SLC16A2, SLC16A3, SLC16A4, SLC16A5, SLC16A6, SLC16A7, SLC16A8, SLC16A9, SLC17A2, SLC17A3, SLC17A6, SLC17A7, SLC17A8, SLC22A1, SLC22A10, SLC22A11, SLC22A12, SLC22A13, SLC22A14, SLC22A15, SLC22A16, SLC22A2, SLC22A24, SLC22A25, SLC22A3, SLC22A4, SLC22A5, SLC22A6, SLC22A8, SLC22A9, SLC23A1, SLC23A2, SLC23A3, SLC25A1, SLC2A1, SLC2A11, SLC2A14, SLC2A2, SLC2A3, SLC2A4, SLC2A5, SLC2A7, SLC2A8, SLC2A9, SLC30A9, SLC39A13, SLC39A7, SLC6A1, SLC6A11, SLC6A12, SLC6A13, SLC6A15, SLC6A16, SLC6A17, SLC6A2, SLC6A3, SLC6A4, SLC6A6, SLC6A7, SLC6A8, SLC6A9, SLC71A1, SLC75A1, SLC7A1, SLC7A10, SLC7A11, SLC7A13, SLC7A14, SLC7A2, SLC7A3, SLC7A4, SLC7A5, SLC7A6, SLC7A7, SLC7A8, SLC7A9, SLC9A1, SLC9A2, SLC9A4, SMARCC1, SMARCC2, SMC6, SMYD1, SMYD2, SMYD3, SNAP23, SNAP25, SNAPC1, SNAPC3, SNX32, SNX5, SNX6, SPEN, SPINT1, SPINT2, SPINT3, SPINT4, SPOCD1, SPON1, SPON2, SPSB1, SPSB2, SPSB4, SPTLC1, SPZ1, SRP14, SSUH2, STAB1, STAB2, STAT1, STAT2, STAT3, STAT4, STAT5A, STAT5B, STAT6, SUMO1, SUMO2, SUMO3, SUMO4, SYCP1, SYNCRIP, SYNPO2, SYNPO2L, TAF11, TAF11L2, TAF3, TAGLN2, TAGLN3, TAP1, TAP2, TBCD, TBXAS1, TCEA1, TCEA2, TCEA3, TCEANC, TCEANC2, TCF19, TECTA, TFPI, TFPI2, TGFB1I1, TLL1, TLL2, TLR1, TLR10, TLR2, TLR3, TLR4, TLR5, TLR6, TLR7, TLR9, TMBIM1, TMBIM4, TMEM120A, TMEM120B, TMEM185A, TMEM185B, TMEM209, TMEM33, TMEM98, TNFAIP1, TNFAIP6, TNN, TNNI3K, TNR, TPO, TRIM2, TRIM3, TRIM45, TRIM56, TRIM58, TRIM71, TRIM72, TRIML1, TRIP11, TRPM1, TRPM2, TRPM3, TRPM4, TRPM5, TRPM6, TRPM7, TRPM8, TRRAP, TUBA1A, TUBA1B, TUBA1C, TUBA3C, TUBA3D, TUBA3E, TUBA4A, TUBA8, TUBAL3, UGDH, UGT1A1, UGT1A10, UGT1A3, UGT1A4, UGT1A5, UGT1A6, UGT1A7, UGT1A8, UGT1A9, UGT2A2, UGT2A3, UGT2B10, UGT2B11, UGT2B15, UGT2B17, UGT2B28, UGT2B4, UGT2B7, UGT3A1, UGT3A2, UGT8, UNC13D, USP11, USP15, USP19, USP2, USP25, USP28, USP32, USP4, USP47, USP6, VAPB, VCX, VCX2, VCX3A, VCX3B, VDR, VIT, VMO1, VWCE, VWF, WAS, WASL, WFDC13, WFDC6, WFDC8, WFIKKN1, WFIKKN2, XDH, XPO1, YWHAB, YWHAE, YWHAG, YWHAH, YWHAQ, YWHAZ, ZAN, ZC4H2, ZCCHC8, ZDHHC14, ZDHHC18, ZDHHC19, ZDHHC5, ZDHHC8, ZDHHC9, ZER1, ZFP62, ZGRF1, ZNF107, ZNF112, ZNF208, ZNF236, ZNF473, ZNF493, ZNF594, ZNF629, ZNF658, ZNF721, ZNF729, ZNF808, ZNF814, ZNF836, ZNF841, ZNF845, ZNF850, ZNF91, ZNF99, ZYG11A, ZYG11B

Column: 12864_2020_7059_MOESM4_ESM.xlsx-DisGeNET_hits-Gene; 12864_2020_7059_MOESM4_ESM.xlsx-DisGeNET_hits-GDA_hits
Genes (42): ABCB1, AGO1, AGO2, BCHE, CNTNAP2, CPNE5, CYP19A1, CYP2A13, CYP2A6, CYP2B6, CYP2C19, CYP2D6, CYP2E1, CYP3A4, CYP4F3, DBH, ECHS1, EP300, FABP2, GABRB1, GABRB2, GABRB3, GAPDH, GBA3, GSTM1, GSTM2, GSTP1, KLB, PCDH15, RHOG, SAGE1, SLC22A3, SLC6A1, SLC6A2, SLC6A3, SLC6A4, SLC6A6, SLC6A9, SNAP25, TAGLN3, TLR2, TLR4

Column: 12864_2020_7059_MOESM4_ESM.xlsx-PubMed-Gene
Genes (865): ABCB1, ABCB10, ABCB11, ABCB4, ABCB5, ABCB8, ABCB9, ACHE, ACOT8, ACOT9, ACOX1, ACOX2, ACP2, ACP3, ACP4, ACP6, ACP7, ACSL1, ACSL5, ACSL6, ACTA2, ACTB, ACTBL2, ACTC1, ACTL6A, ACTL6B, ACTR3, ACTR3B, ACTR3C, ADAM11, ADAM12, ADAM15, ADAM18, ADAM19, ADAM2, ADAM20, ADAM21, ADAM22, ADAM23, ADAM28, ADAM29, ADAM30, ADAM32, ADAM33, ADAM7, ADAM8, ADAM9, ADAMDEC1, AGL, AGO1, AGO2, AGO3, AGO4, AGPS, AKIRIN1, AKIRIN2, ANAPC5, ANGPT1, ANGPT4, ANGPTL1, ANGPTL2, ANGPTL4, AOX1, APBA1, APBA2, APBA3, AQP11, AQP12A, AQP12B, ARHGAP12, ARHGAP15, ARHGAP27, ARHGAP9, ARSB, ARSI, ARSJ, ASIC1, ASIC2, ASIC3, ASIC4, ASIC5, ASTL, ATP12A, ATP1A1, ATP1A2, ATP1A3, ATP1A4, ATP4A, BAZ1A, BAZ1B, BCHE, BCL11A, BCL11B, BMPER, BORA, BPHL, BUB3, CAB39, CAB39L, CALCR, CALCRL, CCT4, CD180, CDC42, CDC42BPA, CDC42BPB, CDC42BPG, CDC45, CDO1, CDT1, CEPT1, CES1, CES2, CES3, CES4A, CES5A, CHI3L1, CHI3L2, CHIT1, CHPT1, CIT, CKAP5, CLC, CNN1, CNN2, CNN3, CNOT9, CNTNAP1, CNTNAP2, CNTNAP3, CNTNAP3B, CNTNAP4, CNTNAP5, COL15A1, COL18A1, CPNE5, CPNE8, CPNE9, CPVL, CRABP1, CRABP2, CREBBP, CRHR2, CRYAA, CRYAB, CT45A1, CT45A10, CT45A2, CT45A3, CT45A6, CT45A7, CT45A8, CT45A9, CTSA, CTSC, CTSF, CTSK, CTSL, CTSS, CTSV, CTSW, CTSZ, CYP19A1, CYP2A13, CYP2A6, CYP2A7, CYP2B6, CYP2C18, CYP2C19, CYP2C8, CYP2C9, CYP2D6, CYP2D7, CYP2E1, CYP2F1, CYP2J2, CYP2R1, CYP2S1, CYP2U1, CYP2W1, CYP3A4, CYP3A43, CYP3A5, CYP3A7-CYP3A51P, CYP4A11, CYP4A22, CYP4B1, CYP4F11, CYP4F12, CYP4F2, CYP4F22, CYP4F3, CYP4F8, CYP4V2, CYP4X1, CYP4Z1, DAAM1, DAAM2, DAO, DBH, DDO, DHCR24, DHRS4, DHRS4L2, DIAPH1, DIAPH2, DIAPH3, DMPK, DNAH9, DNAJA1, DNAJA2, DNAJA4, DYNC1H1, DYNC2H1, DYRK2, DYRK3, DYRK4, ECE1, ECEL1, ECHS1, ECT2, EED, EFEMP1, EIF3L, ELOVL3, ELOVL6, ENDOU, ENPP4, ENPP5, ENPP6, ENPP7, EP300, ERCC3, ERH, EVI5, EVI5L, EYS, FABP1, FABP12, FABP2, FABP3, FABP4, FABP5, FABP6, FABP7, FABP9, FAIM2, FAT1, FAT2, FAT3, FBLN1, FBLN2, FBN1, FBN2, FBN3, FCGBP, FCN1, FCN2, FCN3, FER, FES, FGG, FGL1, FKBP10, FKBP11, FKBP14, FKBP7, FKBP9, FPGT-TNNI3K, FRY, FRYL, FURIN, FUT1, FUT2, GABRB1, GABRB2, GABRB3, GABRD, GABRP, GABRQ, GABRR3, GALNS, GAPDH, GAPDHS, GBA1, GBA3, GCH1, GFUS, GGACT, GLRA1, GLRA2, GLRA3, GLRB, GOT1, GOT1L1, GOT2, GPCPD1, GRINA, GRN, GSTA1, GSTA2, GSTA3, GSTA4, GSTA5, GSTM1, GSTM2, GSTM3, GSTM4, GSTM5, GSTO1, GSTO2, GSTP1, GYG1, GYG2, H2AC1, H2AC11, H2AC12, H2AC13, H2AC14, H2AC15, H2AC16, H2AC17, H2AC19, H2AC20, H2AC21, H2AC25, H2AC4, H2AC6, H2AC7, H2AC8, H2AJ, H2AX, H2BC1, H2BC11, H2BC12, H2BC12L, H2BC13, H2BC14, H2BC15, H2BC17, H2BC18, H2BC21, H2BC26, H2BC3, H2BC5, H2BC9, H2BW1, H2BW2, HEXD, HMBOX1, HNF1A, HNF1B, HNF4A, HNF4G, HNRNPK, HNRNPR, HPGDS, HSP90AA1, HSP90AB1, HSP90B1, HSPB1, HSPB2, HSPB3, HSPB6, HSPB8, IDH3B, IDH3G, INTS12, INTS6, INTS6L, ISYNA1, ITSN1, ITSN2, KAT5, KAT6A, KAT6B, KAT7, KCNA1, KCNA10, KCNA2, KCNA3, KCNA4, KCNA5, KCNA6, KCNA7, KCNK1, KCNK10, KCNK16, KCNK17, KCNK18, KCNK2, KCNK5, KCNK6, KCNT1, KCNT2, KCP, KCTD10, KCTD13, KEL, KIF18A, KIF19, KL, KLB, KPNB1, KRT85, KRT86, LASP1, LCT, LCTL, LDHA, LDHAL6A, LDHAL6B, LDHB, LDHC, LGALS1, LGALS12, LGALS13, LGALS14, LGALS16, LGALS2, LGALS3, LGALS4, LGALS7B, LGALS8, LGALS9, LGALS9B, LGALS9C, LGALSL, LIPA, LIPF, LIPJ, LIPK, LIPM, LIPN, LMNA, LMNB1, LMNB2, LOC102724334, LOC102724652, LOXHD1, LPXN, LRRC59, LSM12, LSM8, LTA4H, MAN2B1, MAPK7, MATN2, MATN4, MCM2, MCM3, MCM7, MCM8, MCM9, MEFV, MEP1A, MEP1B, MFAP4, MFSD8, MME, MMEL1, MOCS1, MOXD1, MPPED1, MPPED2, MPV17, MPV17L2, MUC5AC, MUC5B, MUC6, NEB, NEBL, NKTR, NOTCH1, NOTCH2, NOTCH3, NOTCH4, NPDC1, NR1I2, NR1I3, NUP133, NWD1, NWD2, NXN, NXNL1, NXNL2, OTOG, OTOGL, OTOP1, OTOP2, OTOP3, PAM, PARG, PCDH15, PCSK1, PCSK2, PCSK4, PCSK5, PCSK6, PCSK7, PDXP, PFN4, PGM3, PGP, PHF10, PLCB1, PLCB2, PLCB3, PLCB4, PLD3, PLD4, PLD5, PLEKHD1, PLEKHH1, PLEKHH2, PLK1, PLK2, PLK3, PLSCR1, PLSCR2, PLSCR3, PLSCR4, PLSCR5, PLXNA1, PLXNA2, PLXNA3, PLXNA4, PLXNB1, PLXNB2, PLXNB3, PLXNC1, PLXND1, PMP2, PNP, POLA1, POTEF, POTEI, POTEJ, PPIA, PPIAL4C, PPIAL4F, PPIAL4G, PPIAL4H, PPIB, PPIC, PPID, PPIF, PPIG, PPIH, PPP2R1A, PPP2R1B, PRKACA, PRKACB, PRKACG, PRKAG1, PRKAG2, PRKAG3, PRKX, PRSS16, PSMC5, PSMD1, PSMD13, PTDSS1, PTDSS2, PTGES3, PTGES3L, PXMP2, PXN, PYROXD2, RAC1, RAC2, RAC3, RAPGEF1, RBM15, RBM15B, RBM24, RBM38, RBP1, RBP2, RBP5, RBP7, RBPJ, RBPJL, RHOA, RHOB, RHOC, RHOD, RHOG, RHOQ, RHOU, RPA1, SAGE1, SCG5, SCNN1A, SCNN1B, SCNN1D, SCNN1G, SCPEP1, SEC61G, SELENOI, SERPINB1, SERPINB10, SERPINB11, SERPINB12, SERPINB13, SERPINB2, SERPINB3, SERPINB4, SERPINB5, SERPINB6, SERPINB7, SERPINB8, SERPINB9, SERPINC1, SERPINE1, SERPINE2, SERPINI1, SERPINI2, SETD1A, SETD1B, SFN, SLC16A1, SLC16A10, SLC16A11, SLC16A12, SLC16A13, SLC16A14, SLC16A2, SLC16A3, SLC16A4, SLC16A5, SLC16A6, SLC16A7, SLC16A8, SLC16A9, SLC17A2, SLC17A3, SLC17A6, SLC17A7, SLC17A8, SLC22A1, SLC22A10, SLC22A11, SLC22A12, SLC22A13, SLC22A14, SLC22A15, SLC22A16, SLC22A2, SLC22A24, SLC22A25, SLC22A3, SLC22A4, SLC22A5, SLC22A6, SLC22A8, SLC22A9, SLC23A1, SLC23A2, SLC23A3, SLC25A1, SLC2A1, SLC2A11, SLC2A14, SLC2A2, SLC2A3, SLC2A4, SLC2A5, SLC2A7, SLC2A8, SLC2A9, SLC39A13, SLC39A7, SLC6A1, SLC6A11, SLC6A12, SLC6A13, SLC6A15, SLC6A16, SLC6A17, SLC6A2, SLC6A3, SLC6A4, SLC6A6, SLC6A7, SLC6A8, SLC6A9, SLC7A1, SLC7A10, SLC7A11, SLC7A13, SLC7A14, SLC7A2, SLC7A3, SLC7A4, SLC7A5, SLC7A6, SLC7A7, SLC7A8, SLC7A9, SLC9A1, SLC9A2, SLC9A4, SMARCC1, SMARCC2, SMC6, SMYD1, SMYD2, SMYD3, SNAP23, SNAP25, SNAPC1, SNAPC3, SNX32, SNX5, SNX6, SPEN, SPON1, SPON2, SPSB1, SPSB2, SPSB4, SPTLC1, SRP14, SSUH2, STAT1, STAT2, STAT3, STAT4, STAT5A, STAT5B, STAT6, SYNCRIP, TAF11, TAF11L2, TAGLN2, TAGLN3, TAP1, TAP2, TBCD, TBXAS1, TCF19, TECTA, TGFB1I1, TLR1, TLR10, TLR2, TLR3, TLR4, TLR5, TLR6, TLR7, TLR9, TMBIM1, TMBIM4, TMEM120A, TMEM120B, TMEM185A, TMEM185B, TMEM209, TMEM33, TMEM98, TNFAIP1, TNN, TNNI3K, TNR, TRIM2, TRIM3, TRIM45, TRIM56, TRIM58, TRIM71, TRIML1, TRIP11, TRPM1, TRPM2, TRPM3, TRPM4, TRPM5, TRPM6, TRPM7, TRPM8, TRRAP, TUBA1A, TUBA1B, TUBA1C, TUBA3C, TUBA3D, TUBA3E, TUBA4A, TUBA8, TUBAL3, UGDH, UGT1A1, UGT1A10, UGT1A3, UGT1A4, UGT1A5, UGT1A6, UGT1A7, UGT1A8, UGT1A9, UGT2A2, UGT2A3, UGT2B10, UGT2B11, UGT2B15, UGT2B17, UGT2B28, UGT2B4, UGT2B7, UGT3A1, UGT3A2, UGT8, USP11, USP15, USP19, USP2, USP25, USP28, USP32, USP4, USP47, USP6, VDR, VMO1, WAS, WASL, XDH, XPO1, YWHAB, YWHAE, YWHAG, YWHAH, YWHAQ, YWHAZ, ZAN, ZC4H2, ZCCHC8, ZDHHC14, ZDHHC18, ZDHHC19, ZDHHC5, ZDHHC8, ZDHHC9, ZFP62, ZNF107, ZNF112, ZNF208, ZNF236, ZNF473, ZNF493, ZNF594, ZNF629, ZNF658, ZNF721, ZNF729, ZNF808, ZNF814, ZNF836, ZNF841, ZNF845, ZNF850, ZNF91, ZNF99

Column: 12864_2020_7059_MOESM4_ESM.xlsx-PubMed_alcohol_x_epigenetics-Gene
Genes (224): ABCB1, ABCB11, ABCB4, ACHE, ACOX1, ACOX2, ACSL1, ACTA2, ACTB, AGL, AGO1, AGO2, AGO3, AGPS, ANGPT1, APBA2, ARSB, ATP1A2, ATP1A3, BCHE, BCL11A, BCL11B, BORA, CDC42, CES1, CES2, CHI3L1, CIT, CLC, CNTNAP2, CPNE5, CREBBP, CRHR2, CRYAB, CTSA, CTSC, CTSL, CYP19A1, CYP2A6, CYP2B6, CYP2C18, CYP2C19, CYP2C8, CYP2C9, CYP2D6, CYP2E1, CYP2F1, CYP2J2, CYP2S1, CYP2U1, CYP2W1, CYP3A4, CYP3A5, CYP4A11, CYP4F2, CYP4X1, DAO, DBH, DMPK, ECHS1, ELOVL6, EP300, ERH, EYS, FABP1, FABP2, FABP4, FABP5, FABP7, FBLN1, FER, FES, FRY, FURIN, FUT2, GABRB1, GABRB2, GABRB3, GABRD, GABRP, GABRQ, GAPDH, GCH1, GLRA1, GLRA2, GLRA3, GLRB, GRINA, GSTA1, GSTA4, GSTM1, GSTM2, GSTM3, GSTO1, GSTP1, HNF1A, HNF4A, HSPB1, HSPB2, ISYNA1, KAT5, KCNA2, KCNA3, KCNK1, KCNK18, KCNK2, KCNK6, KCP, KEL, KL, KLB, LCT, LDHA, LDHB, LDHC, LGALS13, LGALS9, LIPA, LMNA, MME, MUC5AC, MUC6, NOTCH1, NOTCH2, NPDC1, NR1I2, NXN, PAM, PARG, PCSK7, PGP, PLCB1, PLK1, PNP, PPIA, PPIB, PPID, PPIF, PTDSS2, PXN, RAC1, RAPGEF1, RBP1, RHOA, RHOC, RHOG, SERPINC1, SERPINE1, SERPINE2, SERPINI1, SFN, SLC16A7, SLC16A9, SLC17A3, SLC17A6, SLC17A7, SLC22A12, SLC22A2, SLC22A3, SLC23A3, SLC2A1, SLC2A2, SLC2A3, SLC2A4, SLC2A5, SLC2A9, SLC39A13, SLC6A1, SLC6A11, SLC6A2, SLC6A3, SLC6A4, SLC6A7, SLC6A9, SLC7A11, SLC7A5, SNAP23, SNAP25, SPTLC1, STAT1, STAT2, STAT3, STAT4, STAT5B, STAT6, TAGLN3, TAP1, TBCD, TECTA, TLR1, TLR10, TLR2, TLR3, TLR4, TLR5, TLR6, TLR7, TLR9, TNN, TNR, TRPM2, TRPM6, TRPM7, UGDH, UGT1A1, UGT1A10, UGT1A3, UGT1A4, UGT1A6, UGT1A7, UGT1A8, UGT1A9, UGT2B15, UGT2B17, UGT2B28, UGT2B4, UGT2B7, UGT8, USP2, USP32, VDR, WASL, YWHAH, ZAN

Column: 12864_2020_7059_MOESM4_ESM.xlsx-Top_20-Unnamed_0; 12864_2020_7059_MOESM4_ESM.xlsx-Top_20_Citations-Gene; 12864_2020_Article_7059.nxml--Human_gene
Genes (20): ABCB1, AGO2, CREBBP, EP300, FRY, GSTP1, HNF4A, KAT5, LMNA, NOTCH1, RAC1, RHOA, SFN, SLC6A4, STAT1, STAT3, STAT4, TLR2, TLR4, VDR

Column: 12864_2020_7059_MOESM3_ESM.xlsx-Cluster_C_DIOPT-Human_Symbol
Caption: composed of multiple subunits that combine to form functionally distinct complexes [reviewed in [12, 1**3**]  Additional file 3: k-means clustering of wild type, swsn-1, and swsn-9 gene expression data. Included in this file are: 1- Distribution of gene standard deviations across all three datsets. 2- k-means clustering of the top 2000 most variable genes (k = 7). 3- Results of DIOPT analysis for cluster C genes. 4- Results of DIOPT analysis for cluster F genes. 5- Cluster C and F genes compared with PBRM1 targets identified in [46]. 6- GO biological process terms that are overrepresented in each of the clusters. 7- GO cellular component terms that are overrepresented in each of the clusters. 8- GO molecular function terms that are overrepresented in each of the clusters
Genes (545): ABCA1, ABCA10, ABCA12, ABCA13, ABCA2, ABCA3, ABCA4, ABCA5, ABCA6, ABCA7, ABCA8, ABCA9, ABCC1, ABCC10, ABCC11, ABCC12, ABCC2, ABCC3, ABCC4, ABCC5, ABCC6, ABCC8, ABCC9, ABCG1, ABCG2, ABCG4, ABCG8, ABHD17A, ABHD17B, ABHD17C, ABRA, ACADSB, ACHE, ACOT9, ACOX1, ACOX2, ACP2, ACP3, ACP4, ACP6, ACSBG1, ACSBG2, ACSL1, ACSL5, ACSL6, ADRA2B, AGO1, AGO2, AGO3, AGO4, ANGPT1, ANGPT4, ANGPTL4, ANK1, ANK2, ANK3, ANKAR, ANKDD1A, ANKDD1B, ANKEF1, ANKLE1, ANKRD44, ANKRD53, ANKRD54, ANKRD60, ANKRD61, ANKRD65, AOC2, AOC3, AQP10, AQP3, AQP7, AQP9, ASB10, ASB16, ASB18, ASB4, ASB7, ASCC3, ASIC1, ASIC2, ASIC3, ASIC4, ASIC5, ASPG, ATF4, ATF5, ATP1B1, ATP1B2, ATP1B3, ATP1B4, ATP4B, BACE2, BCAT1, BCAT2, BCHE, BKGD, BTBD18, BTBD19, CAPN1, CAPN10, CAPN11, CAPN12, CAPN13, CAPN14, CAPN2, CAPN3, CAPN5, CAPN8, CAPN9, CBR3, CBR4, CBX1, CBX3, CBX5, CDC7, CDCP2, CDKN2A, CDKN2B, CEL, CES1, CES2, CES3, CES4A, CES5A, CHKA, CHKB, CKS1B, CKS2, CLC, CLEC4A, CLEC4G, COL12A1, COL14A1, COMTD1, CPT1A, CPT1B, CPT1C, CSNK1A1, CSNK1A1L, CSNK1D, CSNK1E, CSNK1G1, CSNK1G2, CSNK1G3, CTSC, CTSE, CTSZ, CYLC2, CYP2A13, CYP2A6, CYP2A7, CYP2B6, CYP2C18, CYP2C19, CYP2C8, CYP2C9, CYP2D6, CYP2F1, CYP2J2, CYP2R1, CYP2U1, CYTIP, DDC, DECR1, DECR2, DHRS13, DHRS2, DHRS4, DHRS4L2, DLG5, ECE1, ECE2, ECEL1, ELOVL3, ELOVL6, FAF2, FBXO10, FBXO11, FCN1, FCN2, FCN3, FER, FES, FGL1, FMO1, FMO2, FMO3, FMO4, FMO5, FRMPD2, FTH1, FTHL17, FTL, FTMT, GAB1, GAB2, GAB3, GAB4, GALE, GALNT11, GALNT12, GALNT15, GALNT5, GALNT6, GALNTL5, GANAB, GANC, GFAP, GFUS, GGT1, GGT5, GGT7, GGTLC1, GGTLC2, GGTLC3, GIPC1, GIPC2, GIPC3, GLS, GLS2, GOPC, GRID2IP, GRIP1, GSTA1, GSTA2, GSTA3, GSTA4, GSTA5, GSTM1, GSTM2, GSTM3, GSTM4, GSTM5, GSTP1, H2AB1, H2AB3, H2AC1, H2AC11, H2AC12, H2AC13, H2AC14, H2AC15, H2AC16, H2AC17, H2AC19, H2AC20, H2AC21, H2AC25, H2AC4, H2AC6, H2AC7, H2AC8, H2AJ, H2AX, H4C1, H4C11, H4C12, H4C13, H4C14, H4C15, H4C16, H4C2, H4C3, H4C4, H4C5, H4C6, H4C7, H4C8, H4C9, HACE1, HDC, HDHD5, HFM1, HPGDS, HSD17B14, HSD17B8, IL16, INA, KEL, KHDC3L, KLHL10, KLHL13, KLHL26, KLHL9, KPNA1, KPNA2, KPNA5, KPNA6, KPNA7, KRT1, KRT3, KRT4, KRT5, KRT6A, KRT6B, KRT6C, KRT7, KRT71, KRT72, KRT73, KRT74, KRT75, KRT76, KRT77, KRT78, KRT79, KRT8, KRT80, KRT81, KRT82, KRT83, KRT84, KRT85, KRT86, KTN1, LACTB, LGALS1, LGALS12, LGALS13, LGALS14, LGALS2, LGALS3, LGALS4, LGALS7, LGALS7B, LGALS8, LGALS9, LGALS9B, LGALS9C, LGALSL, LNX1, LNX2, LOC102724197, LY75-CD302, MAPK1IP1L, MARCO, MFAP4, MME, MMEL1, MOSPD1, MOSPD2, MOSPD3, MPDZ, MPST, MRC1, MTPN, MUC21, MYO6, NAPSA, NEFH, NEFL, NHERF1, NHERF2, NHERF4, NKTR, NLGN1, NLGN2, NLGN3, NLGN4X, PABPN1, PABPN1L, PARD3, PARD3B, PATJ, PCK1, PCK2, PDZD11, PDZD2, PDZD7, PDZK1, PGA3, PGA4, PGA5, PGC, PHEX, PHYH, PIDD1, PITPNA, PITPNB, PITPNC1, PKN1, PKN2, PKN3, PLB1, PNPLA6, PNPLA7, POC1B-GALNT4, POTEG, POTEH, POTEM, PPIA, PPIAL4A, PPIAL4C, PPIAL4D, PPIAL4E, PPIAL4F, PPIAL4G, PPIAL4H, PPIB, PPIC, PPID, PPIF, PPIG, PPIH, PPP1CA, PPP1CB, PPP1CC, PRPH, PSAP, PSAPL1, PSMC1, PSME4, PTPN1, PTPN11, PTPN12, PTPN18, PTPN2, PTPN20, PTPN22, PTPN23, PTPN5, PTPN6, PTPN7, PTPN9, PTPRC, PTPRG, PTPRJ, PTPRR, PTPRS, PTPRT, PTPRZ1, QKI, RDH13, RDH14, REEP5, REEP6, REG1A, REG1B, REG3A, REG3G, REN, RHAG, RHBG, RHCE, RHCG, RHD, RMDN1, RMDN2, RMDN3, RNASEL, RNF213, RNPS1, RRBP1, SCNN1A, SCNN1B, SCNN1D, SCNN1G, SEC14L2, SEC14L3, SEC14L4, SEC14L6, SF1, SFTPD, SLC17A1, SLC17A2, SLC17A3, SLC17A4, SLC17A5, SLC17A6, SLC17A7, SLC17A8, SLC17A9, SLC22A1, SLC22A10, SLC22A11, SLC22A12, SLC22A13, SLC22A14, SLC22A15, SLC22A16, SLC22A2, SLC22A24, SLC22A25, SLC22A3, SLC22A4, SLC22A5, SLC22A6, SLC22A7, SLC22A8, SLC22A9, SLC25A3, SLC29A1, SLC29A2, SLC29A3, SLC2A12, SLC2A13, SLC2A8, SLC32A1, SLC38A1, SLC38A2, SLC38A4, SLC38A6, SLC48A1, SMIM14, SMPD1, SMPDL3A, SMPDL3B, SNRNP200, SPANXA1, SPANXA2, SPANXB1, SPANXC, SPANXD, SPANXN4, SPINT1, SRR, SYNJ2BP, SYNJ2BP-COX16, TAMALIN, TAT, TFPI, TNKS, TNKS2, TNN, TNR, TPST1, TPST2, TST, TTBK1, TTBK2, UBASH3A, UBASH3B, USH1C, VAPA, VAPB, VRK1, VRK2, VRK3, WDFY3, WDFY4, WFDC8, WHRN, WWOX, XBP1

Column: 12864_2020_7059_MOESM3_ESM.xlsx-Cluster_D_DIOPT-Human_Symbol; 12864_2020_7059_MOESM3_ESM.xlsx-PBRM1_targets-Unique_Human
Genes (308): ABCB1, ABCB11, ABCB4, ABCB5, ABCB9, ABHD1, ABHD3, ABRA, ACOT8, ACP7, ACTA2, ACTB, ACTBL2, ACTC1, ALAS1, ALAS2, ANPEP, ANTXR2, ANXA10, ANXA7, AOX1, AQP10, AQP3, AQP7, AQP9, ASGR2, ASPH, ASPHD1, ASPHD2, BMP1, BMPER, CABP4, CALM1, CALM2, CALM3, CALML5, CALML6, CBR4, CD302, CDCP2, CHODL, CHTF8, CKLF, CLDN8, CLEC12B, CLEC17A, CLEC18A, CLEC19A, CLEC1A, CLEC3A, CLEC3B, CLEC4F, CLEC4M, CLEC7A, CMTM1, CMTM2, CMTM3, CMTM4, CMTM5, CMTM6, CMTM7, CMTM8, CNN1, CNN2, CNN3, COL12A1, COL14A1, CRIP2, CRIP3, CSRP1, CSRP2, CSRP3, CTH, CTHRC1, CTSF, CTSK, CTSL, CTSS, CTSV, CTSW, CUBN, DAGLB, DMRT1, DMRTA1, DMRTA2, DMRTB1, DMRTC1, DMRTC2, DXO, ECHS1, EEF1A1, EEF1A2, EFCAB9, EIF5A, EIF5A2, EIF5AL1, ENDOU, EPHX1, EPX, ERAP1, ERAP2, FCGBP, FKTN, GCAT, GCH1, GCSH, GLDC, GOLT1A, GOLT1B, GOT1, GOT1L1, GOT2, GSTA1, GSTA2, GSTA3, GSTA4, GSTA5, GSTM1, GSTM2, GSTM3, GSTM4, GSTM5, GSTP1, GYG1, GYG2, HLTF, HPGDS, HSD17B8, HSPA1A, HSPA1B, HSPA1L, HSPA2, HSPA5, HSPA6, HSPA8, IGHMBP2, KCP, KLRC1, LAYN, LMNA, LMNB1, LMNB2, LNPEP, LOC400499, LPO, LRP10, LTA4H, LY75-CD302, MAL, MAL2, MALL, MAN2B1, MARCO, MARCOL, MARVELD1, MATN1, MATN2, MATN3, MATN4, MEFV, METTL24, MFRP, MFSD8, MIA3, MOV10, MPO, MRC1, MRC2, MT1B, MT1E, MT1F, MT1G, MT1H, MT1HL1, MT1M, MT1X, MT2A, MT3, MT4, MUC22, MUC5AC, MUC5B, MUC6, MYH1, MYH10, MYH11, MYH13, MYH14, MYH15, MYH2, MYH3, MYH4, MYH6, MYH7, MYH7B, MYH8, MYH9, NPEPPS, OLR1, OTOG, OTOGL, PCOLCE, PCOLCE2, PLA2R1, PLLP, PLP2, POTEF, POTEI, POTEJ, PRSS16, PXDN, PXDNL, RAB20, RC3H1, RC3H2, REG1A, REG1B, REG3A, REG3G, REG4, RRP8, RSL24D1, SCARA3, SFTPD, SH3PXD2B, SLC22A1, SLC22A10, SLC22A11, SLC22A12, SLC22A13, SLC22A14, SLC22A16, SLC22A2, SLC22A25, SLC22A3, SLC22A4, SLC22A5, SLC22A6, SLC22A7, SLC22A8, SLC22A9, SLC23A1, SLC23A2, SLC23A3, SLC8A1, SLC8A2, SLC8A3, SMPD1, SMPDL3A, SMPDL3B, SNRPB, SPOCK1, SPOCK2, SPOCK3, SPON1, SPON2, SPZ1, SRFBP1, TAGLN2, TAGLN3, TAP1, TAP2, TECTA, TGOLN2, TLL1, TLL2, TNFAIP6, TNNI1, TNNI2, TNNI3, TNNT1, TNNT2, TNNT3, TPO, TRIM2, TRIM3, TRIM58, TRIM71, TRIML1, UGT1A1, UGT1A10, UGT1A3, UGT1A4, UGT1A5, UGT1A6, UGT1A7, UGT1A8, UGT1A9, UGT2A2, UGT2A3, UGT2B10, UGT2B11, UGT2B15, UGT2B17, UGT2B28, UGT2B4, UGT2B7, UGT3A1, UGT3A2, UGT8, USP11, USP15, USP19, USP32, USP4, XDH, ZAN, ZGRF1

Column: 12864_2020_7059_MOESM3_ESM.xlsx-PBRM1_targets-PBRM-1_targets
Genes (35): ABCA1, ABCA2, ABCA5, ABCC1, ABCG2, ACSL1, ANGPTL4, BCAT2, BCHE, CES4A, CPT1A, DDC, ECE1, ELOVL6, FTH1, FTL, GAB1, GALNT5, GGT1, GSTA4, GSTM3, HSD17B14, MME, NLGN4X, PHYH, PITPNA, PPIA, PPIF, PSAP, RMDN1, SLC17A3, SLC17A5, SLC29A1, SLC2A12, XBP1

Column: 12864_2020_7059_MOESM3_ESM.xlsx-PBRM1_targets-PBRM-1_targets_1
Genes (38): ABCB1, ANTXR2, ANXA7, AOX1, CALM1, CALM3, CMTM3, CMTM4, CNN3, COL12A1, CTSS, EPHX1, GOLT1B, GOT1, GSTA4, GSTM3, HSPA1A, HSPA1B, HSPA8, MAL2, MALL, MARVELD1, MRC2, MT1X, MT2A, MYH14, OTOGL, PLLP, PXDN, SCARA3, SH3PXD2B, SLC8A1, TAGLN2, TGOLN2, TLL2, TRIM2, UGT1A9, USP11
